Gene lists read by software from the paper's tables and supplementary files (Rummagene). Names were converted to human gene symbols, whatever the organism studied; row order is not kept.

Genes (9): MT-ND5, MT-ATP6, MT-ND2, MT-ND4, UCP3, MT-ND6, MT-ND3, MT-ND1, UCP2
Column: ijms-23-01659.nxml--Gene_Name
Caption: (RNA and protein levels) networks modulating mitochondrial functions in cancers are comprehensively listed in **Table 1**  The association between mtDNA SNP/mutations (DNA level) and cancer progressionND1ND2ND3ND4ND5ND6UCP2UCP3MT-ATP6MT-RNR1

Paper: PMC8915179
